Source: Rummagene, which extracts columns of genes from supplementary tables. Genes are given as human symbols even where the study used another organism, and not in the table's order.

Genes (8): BEGAIN, DPYD, FBXL16, GPR157, MORF4L1, MRTFB, WARS1, WDR25
Column: jgo-33-e49-s003.xls-jgo-33-e49-s002-Unnamed_12
Caption: the best three microRNA (based on log2FC and p-value) were selected for further study (**Table S2**)  Table S2Represents list of top 16 hypermethylated miRNA

Paper: PMC9250857
